Paper: PMC10954454
Gene lists read by software from the paper's tables and supplementary files (Rummagene). Names were converted to human gene symbols, whatever the organism studied; row order is not kept.

Column: gkad1193_supplemental_file.pdf-5-Gene_Name
Genes (36): ANKZF1, BST2, CA13, CLIP2, CPQ, GLI3, H1-0, HERC6, HFE, IFI44, IFI44L, IFIT1, IFIT3, IFITM1, INSIG2, ISG15, MBTPS1, MBTPS2, MX2, NEDD1, NEIL2, OAS2, OAS3, PLSCR1, PRKACB, RIGI, SAMHD1, SHFL, SLC7A5, SSNA1, STAT1, STAT2, STX18, TXNIP, UBE2L6, ZNF639

Column: gkad1193_supplemental_file.pdf-6-PLEKHD1
Genes (35): ARFGEF2, ATP1A3, CCND1, CD82, CDH4, COL18A1, CRELD1, DDX60, DDX60L, EIF2AK2, F3, FAM162A, FILIP1L, H1-10, HLA-B, IFI16, IFIT2, LGALS9, MEF2C, MRPL32, OGFR, P4HA2, PARP10, PARP14, PARP9, PLOD2, RHBDF2, SAMD9, SAMD9L, SH3D19, SHOC2, SP100, SP140L, TGFB1I1, TNPO2

Column: gkad1193_supplemental_file.pdf-7-LAP3
Genes (40): APH1A, B2M, BCAM, BLOC1S4, CALR, CDK18, CNP, CNTNAP1, DCTD, DNAH10, DTX3L, DYNLT3, FAHD2B, GBP1, GSK3A, GTF2B, HLA-C, HRNR, KCNQ1, KRT80, LGALS3BP, NFKB2, P4HA1, PFKFB3, PFKFB4, PHLDA1, PNMA2, POLR2L, RBCK1, SARAF, SLFN5, SNX13, SP110, TBX2, TRAF1, TRIM21, TRIM22, URM1, USF1, ZDHHC8

Column: gkad1193_supplemental_file.pdf-8-DNAH2
Genes (38): ANTXR2, APOL2, ARPIN, ATR, CASP7, CBS, CDCP1, CDKL3, CEP192, CETN3, CRABP2, DENND5A, DOHH, DPYD, ETS1, FAM174A, FOXRED1, GPI, HLA-A, IRF9, KDELR1, KDSR, MCFD2, NDRG1, OAS1, PATL1, PGK1, PLAT, PPWD1, PSME2, RBPJ, SLC2A3, STYX, TFIP11, TRIAP1, UCKL1, ZGPAT, ZNF142

Column: gkad1193_supplemental_file.pdf-9-ZNF511
Genes (35): ALDH3A1, ANXA8, APOD, ATP6V0A2, BTF3, CIRBP, EI24, FRMPD3, GLS2, HMGA2, HMGN2, KIF15, MRPL52, MTMR11, MZT2A, NACA, NUCKS1, OR5AC2, PISD, POLR1F, POLR1G, RBM3, RNASEH2B, SELENOF, SELENOW, SERPINB2, SMARCAD1, SNRPE, SURF6, TAS2R41, TGS1, TIMM17A, TRIM37, VMP1, ZFAND2B

Column: gkad1193_supplemental_file.pdf-10-MS4A14
Genes (26): ABCC9, ADI1, ALDH1A3, C9, CCDC137, CREG1, CYB561D2, GFPT2, GPX1, GRB10, KCTD16, KIRREL1, NFU1, PHF6, PLEKHA6, PPP4R4, PUDP, RILPL1, RNF149, SCARB1, SLC7A11, TCEA3, THUMPD3, TXN2, VCAN, ZFAND1
